Gene lists read by software from the paper's tables and supplementary files (Rummagene). Names were converted to human gene symbols, whatever the organism studied; row order is not kept.

Genes (11): CHCHD10, GRN, TARDBP, TUBA4A, TBK1, UBQLN2, SQSTM1, TMEM106B, CHMP2B, MAPT, FUS
Column: jad-62-jad170702.nxml--Causal_genes
Caption: Open Reading Frame 72 (C9ORF72). In addition, some rare causal genes have been identified (**Table 2**)  Causal genes and genetic risk factors for FTDMAPTGRNC9ORF72CHMP2BVCP-1SQSTM1CHCHD10TBK1TARDBPFUSUBQLN2TUBA4ARisk FactorsTMEM106BRAB8/CTSCHLA

Paper: PMC5870004
